Paper: PMC11161988 (part 1 of 4)
Source: Rummagene, which extracts columns of genes from supplementary tables. Genes are given as human symbols even where the study used another organism, and not in the table's order.

Column: 12906_2024_Article_4523.nxml-Table_3-Targets_Binding_Energy_kJ_mol
Genes (10): AKT1, CTNNB1, ESR1, IL6, MAPK1, MAPK3, RELA, STAT3, TNF, TP53

Column: 12906_2024_4523_MOESM2_ESM.pdf-0-Symbol
Genes (58): ADH1C, ADRA1A, ADRA1B, ADRA2A, ADRB1, ADRB2, AHSA1, AKT1, AR, BAX, BCL2, CASP3, CASP8, CASP9, CCL2, CCND1, CDKN1A, CHEK1, CHRM1, CHRM2, CHRM3, CHRM4, CHRNA2, CTRB1, CXCL8, EIF6, ESR1, FN1, GABRA1, GSK3B, IL6, KCNH2, KDR, MAP2, MAPK14, MCL1, MMP1, NCOA2, NOS2, NR3C2, OPRM1, PDE3A, PGR, PKIA, PON1, PRKCA, PRKCD, PTGER3, PTGS1, PTGS2, RELA, RXRA, SCN5A, SLC6A3, SLC6A4, TEP1, TNF, TP53

Column: 12906_2024_4523_MOESM2_ESM.pdf-1-Symbol
Genes (50): ADRB2, AHR, AKT1, APOD, AR, BAX, BCL2, CASP3, CASP8, CCNB1, CDKN1A, CHEK1, CHRM3, CYCS, EGLN1, ESR1, ESR2, F7, FASLG, FASN, FOSL1, FOSL2, GABRA1, HIF1A, IGF2, KCNH2, KDR, LTA4H, MMP9, MPO, NCOA1, NCOA2, NFATC1, NOS2, NOX5, NR3C2, PDE10A, PDE3A, PGR, PLAU, PTGS1, PTGS2, RELA, RXRA, SCN5A, SLC6A2, SLC6A3, TDRD7, TP53, VEGFA

Column: 12906_2024_4523_MOESM2_ESM.pdf-2-Symbol
Genes (29): ACHE, ADRA1B, ADRB2, AR, BCL2, CACNA2D1, CASP3, CCNB1, CHEK1, CYP1A2, CYP2C9, ESR1, ESR2, F7, GSK3B, IL6, KCNH2, KDR, MAPK14, NCOA1, NCOA2, NOS2, PDE3A, PKIA, PTGS1, PTGS2, PYGM, RXRA, SCN5A

Column: 12906_2024_4523_MOESM2_ESM.pdf-3-Symbol
Genes (20): ADRA1B, ADRB2, AR, CHEK1, ESR2, F7, GABRA1, GSK3B, KCNH2, KDR, MAPK14, NCOA1, NCOA2, NOS2, PDE3A, PTGS1, PTGS2, PYGM, RXRA, SCN5A

Column: 12906_2024_4523_MOESM2_ESM.pdf-4-ADRA1A
Genes (66): ACHE, ADRA1B, ADRB2, AHR, AHSA1, AKR1C3, AKT1, AR, BAX, BCL2, CASP3, CASP8, CASP9, CAT, CHRM1, CHRM2, CHRM3, CHRM4, CHRNA2, CYP1A1, CYP1A2, CYP1B1, CYP3A4, DIO1, ESR1, F7, GABRA1, GSTM1, GSTM2, GSTP1, HAS2, HMOX1, ICAM1, IKBKB, INSR, KCNH2, MAP2, MAPK8, MMP1, NCOA2, NOS2, NR1I2, NR1I3, NR3C2, OPRM1, PDE3A, PGR, PON1, PPARG, PPP3CA, PRKCA, PSMD3, PTGS1, PTGS2, RELA, RXRA, SCN5A, SELE, SLC2A4, SLC6A2, SLC6A4, SLPI, STAT1, TNF, VCAM1, XDH

Column: 12906_2024_4523_MOESM2_ESM.pdf-5-ACACA
Genes (91): ACHE, ACP3, ADRB2, AHR, AHSA1, AKT1, AR, BAX, BCL2, BCL2L1, BIRC5, CASP3, CASP8, CASP9, CAV1, CCL2, CCNB1, CCND1, CD40LG, CDKN1A, CHEK2, CHUK, CLDN4, CRP, CTSD, CXCL10, CXCL11, CXCL2, CXCL8, CYP1A1, CYP1A2, CYP1B1, CYP3A4, DCAF5, DIO1, DUOX2, E2F1, E2F2, EGF, EGFR, EIF6, ELK1, ERBB2, ERBB3, F3, F7, GABRA1, GJA1, GSTM1, GSTM2, GSTP1, HAS2, HIF1A, HK2, HMOX1, HSF1, HSPB1, ICAM1, IFNG, IGF2, IGFBP3, IL10, IL1A, IL1B, IL2, IL6, INSR, IRF1, KCNH2, MAPK1, MMP1, MMP2, MMP3, MMP9, MPO, MYC, NCF1, NCOA2, NFE2L2, NFKBIA, NKX3-1, NOS3, NPEPPS, NR1I2, NR1I3, ODC1, PCOLCE, PLAT, PLAU, PON1, POR

Column: 12906_2024_4523_MOESM2_ESM.pdf-6-PPARA
Genes (61): ACHE, ADRA1A, ADRB2, AR, ATP5F1B, CCNA2, CHEK1, CHRM1, ESR1, ESR2, F7, GABRA1, GRIA2, GSK3B, HSD3B1, HSD3B2, IL4, MAPK14, MT-ND6, NCF1, NCOA1, NCOA2, NOS2, NR3C2, OLR1, PDE3A, PGR, PKIA, PPARD, PPARG, PRKCA, PRKCB, PSMD3, PTGER3, PTGS1, PTGS2, PYGM, RAF1, RASA1, RASSF1, RB1, RELA, RUNX1T1, RUNX2, RXRA, SCN5A, SELE, SERPINE1, SLC2A4, SLC6A3, SLC6A4, SPP1, STAT1, THBD, TNF, TOP1, TOP2A, TP53, VCAM1, VEGFA, XDH

Column: 12906_2024_4523_MOESM2_ESM.pdf-7-Symbol
Genes (67): ACHE, ADRA1A, ADRA1B, ADRB2, AHR, AHSA1, AKR1C3, AKT1, AR, BAX, BCL2, CASP3, CCNA2, CCND1, CHEK1, CHRM1, CHRM2, CHRM4, CYP1A1, CYP1A2, CYP1B1, CYP3A4, DIO1, EIF6, ESR1, ESR2, F7, FOSL2, GABRA1, GSK3B, GSTM1, GSTM2, GSTP1, HAS2, HMOX1, ICAM1, IKBKB, INSR, MAPK1, MAPK14, MAPK8, MMP1, NCOA2, NOS2, NR1I2, NR1I3, PDE3A, PGR, PPARG, PPP3CA, PSMD3, PTGS1, PTGS2, RB1, RELA, RXRA, SCN5A, SELE, SLC2A4, SLC6A2, SLC6A3, SLPI, STAT1, STAT3, TNF, VCAM1, XDH

Column: 12906_2024_4523_MOESM2_ESM.pdf-8-MAPK14
Genes (35): ACHE, ADRA1A, ADRA1B, ADRA1D, ADRB1, ADRB2, AR, CCNA2, CHEK1, CHRM1, CHRM2, CHRM3, CHRM4, CHRM5, ESR1, ESR2, GABRA1, GSK3B, HTR3A, KDR, LTA4H, MAPK10, MAPK14, NCOA2, NOS2, OPRD1, OPRM1, PDE3A, PKIA, PTGS1, PTGS2, RXRA, SCN5A, SLC6A3, SLC6A4

Column: 12906_2024_4523_MOESM2_ESM.pdf-10-OPRM1
Genes (47): ABAT, ABCC1, ACHE, ADIPOQ, AKR1C1, AKT1, APOB, AR, BCL2, CASP3, CAT, CCNA2, CES1, CHEK1, ESR1, ESR2, F7, FASN, GOT1, GSK3B, GSR, GSTP1, HMGCR, KCNH2, KDR, LDLR, MAPK1, MAPK14, MAPK3, MTTP, NCOA2, NOS2, PDE3A, PKIA, PLB1, PPARA, PPARG, PTGS1, PTGS2, RELA, RXRA, SCN5A, SLC6A3, SLC6A4, SOAT1, SOAT2, SREBF1

Column: 12906_2024_4523_MOESM2_ESM.pdf-11-CCNA2
Genes (19): ACHE, ADRA1B, AR, CCNA2, CHEK1, ESR1, ESR2, F7, GSK3B, KDR, MAPK14, NCOA1, NCOA2, NOS2, PDE3A, PTGS1, PTGS2, RXRA, SCN5A

Column: 12906_2024_4523_MOESM2_ESM.pdf-14-Symbol
Genes (17): ACHE, ADRA1B, ADRB2, AR, CCNA2, CHEK1, ESR1, ESR2, F7, GSK3B, KCNH2, KDR, MAPK14, NCOA2, NOS2, PTGS2, SCN5A

Column: 12906_2024_4523_MOESM2_ESM.pdf-15-AR
Genes (28): ACHE, ADRA1B, ADRA1D, ADRB2, AR, CCNA2, CHEK1, CHRM1, CHRM3, ESR1, ESR2, F7, GSK3B, HTR3A, KCNH2, KDR, MAPK14, NCOA1, NCOA2, NOS2, OPRD1, OPRM1, PDE3A, PTGS1, PTGS2, RXRA, RXRB, SCN5A

Column: 12906_2024_4523_MOESM2_ESM.pdf-16-NOS2
Genes (23): ACHE, ADRA1B, ADRB2, AR, CCNA2, CHEK1, CHRM1, ESR1, ESR2, GABRA1, GSK3B, KDR, MAPK14, NCOA2, NOS2, PDE3A, PKIA, PTGS1, PTGS2, RXRA, SCN5A, SLC6A3, SLC6A4

Column: 12906_2024_4523_MOESM2_ESM.pdf-17-ADRA1B
Genes (25): ACHE, ADRA1B, ADRA1D, ADRB2, AR, CCNA2, CHEK1, CHRM1, CHRM3, ESR1, ESR2, F7, GSK3B, KCNH2, KDR, MAPK14, NCOA1, NCOA2, NOS2, PTGS1, PTGS2, RXRA, RXRB, SCN5A, SLC6A3

Column: 12906_2024_4523_MOESM2_ESM.pdf-18-NCOA2
Genes (27): ACHE, ADRA1B, ADRA1D, ADRB2, AR, CCNA2, CHEK1, CHRM1, CHRM3, CHRM5, ESR1, ESR2, F7, GABRA1, GSK3B, KCNH2, KDR, MAPK14, NCOA1, NCOA2, NOS2, PDE3A, PTGS1, PTGS2, RXRA, RXRB, SCN5A

Column: 12906_2024_4523_MOESM2_ESM.pdf-19-Symbol
Genes (6): AR, ESR1, ESR2, NCOA2, PTGS2, SCN5A

Column: 12906_2024_4523_MOESM2_ESM.pdf-20-NOS2
Genes (17): ACHE, ADRB2, AR, CCNA2, CHEK1, ESR1, ESR2, F7, GSK3B, KDR, MAPK14, NCOA2, NOS2, PTGS1, PTGS2, RXRA, SCN5A

Column: 12906_2024_4523_MOESM2_ESM.pdf-21-ADRA1A
Genes (34): ADRA1A, ADRA1B, ADRA1D, ADRA2A, ADRA2B, ADRA2C, ADRB1, ADRB2, AHR, AHSA1, AKT1, AR, BAX, BCL2, BCL2L1, BIRC5, CACNA1S, CASP3, CASP7, CASP8, CASP9, CAT, CAV1, CCL2, CCNB1, CCND1, CD40LG, CDC37, CDKN1A, CHEK2, CHRM1, CHRM2, CHRM3, CHRM4

Column: 12906_2024_4523_MOESM2_ESM.pdf-23-CHRM4
Genes (62): CHRM4, CHRM5, CHRNA2, CHUK, CLDN4, CRP, CTNNB1, CTRB1, CTSD, CXCL10, CXCL11, CXCL2, CXCL8, CYP1A1, CYP1A2, CYP1B1, CYP2B6, CYP3A4, DCAF5, DIO1, DUOX2, E2F1, E2F2, EGF, EGFR, EIF6, ELK1, ERBB2, ERBB3, ESR1, F3, F7, FASN, GABRA1, GJA1, GSTM1, GSTM2, GSTP1, HAS2, HIF1A, HK2, HMOX1, HSF1, HSPB1, HTR3A, ICAM1, IFNG, IGF2, IGFBP3, IL10, IL1A, IL1B, IL2, IL6, INSR, IRF1, KCNH2, KDR, KLF7, LTA4H, MAP2, MAPK1

Column: 12906_2024_4523_MOESM2_ESM.pdf-24-MMP10
Genes (39): MMP2, MMP3, MMP9, MPO, MYC, NCF1, NCOA1, NCOA2, NFE2L2, NFKBIA, NKX3-1, NOS2, NOS3, NPEPPS, NR1I2, NR1I3, NR3C2, ODC1, OPRD1, OPRM1, PCOLCE, PDE10A, PDE3A, PGR, PLAT, PLAU, PON1, POR, PPARA, PPARD, PPARG, PRKCA, PRKCB, PSMD3, PTGER3, PTGS1, PTGS2, RAF1, RASA1

Column: 12906_2024_4523_MOESM2_ESM.pdf-25-RASSF1
Genes (21): RB1, RELA, RUNX1T1, RUNX2, RXRA, SCN5A, SELE, SERPINE1, SLC2A4, SLC6A2, SLC6A3, SLC6A4, SPP1, STAT1, THBD, TNF, TOP1, TOP2A, TP53, VCAM1, VEGFA

Column: 12906_2024_4523_MOESM3_ESM.pdf-0-Gene_Symbol
Genes (60): ABRAXAS1, AKT1, APC, AR, ATM, AXIN2, BARD1, BRAF, BRCA1, BRCA2, BRIP1, C11orf65, CASP8, CCND1, CDC73, CDH1, CDKN2A, CHEK2, CTNNA1, CTNNB1, DICER1, EGFR, ERBB2, ESR1, FANCC, FANCM, FGFR2, HMMR, KLLN, KRAS, MET, MLH1, MRE11, MSH2, MSH6, MUTYH, NBN, NF1, PALB2, PHB1, PIK3CA, PMS2, POLD1, POLE, PPM1D, PTEN, RAD50, RAD51, RAD51C, RAD51D, RAD54L, RB1, RB1CC1, RET, SLC67A1, SMAD4, STK11, TP53, XRCC2, XRCC3

Column: 12906_2024_4523_MOESM3_ESM.pdf-1-MIR206
Genes (68): ABCG2, ALK, ATR, AURKA, BAP1, BAX, BCL2, BLM, BMPR1A, BSCL2, CDK4, CDKN1A, CDKN1B, CYP19A1, EGF, EP300, EPCAM, ERCC2, ESR2, FASLG, FBXW7, FGFR1, FGFR3, FLCN, GNG3, HERC2, HOXB13, HRAS, IGF1, IGF2, IL1B, IL6, IRF1, KIT, KLF6, LRRC56, MAP2K1, MAP3K1, MDM2, MEN1, MLH3, MSH3, MTOR, MUC1, MYC, NQO2, NRAS, PGR, PIK3R1, PMS1, PPARG, PRKN, PRLR, PTCH1, SDHB, SDHD, SMARCA4, SRC, STAT3, TERT, TGFB1, TGFBR2, TNF, TP63, TSC1, TSC2, VEGFA, ZFHX3

Column: 12906_2024_4523_MOESM3_ESM.pdf-2-PALLD
Genes (71): ABCB1, BCAR1, BIRC5, BUB1B, CASP10, CASP3, CD274, CD44, CDK1, CDKN3, CTSD, CXCL8, CXCR4, CYP1A1, DCC, DROSHA, ELAC2, EPHB2, ERBB3, ERCC1, ERCC6, EZH2, FAS, FH, FHIT, GNAS, GSTM1, GSTP1, HIF1A, HNF1B, IDH1, IGF1R, IGFBP3, IL10, JAK2, JUN, KLK3, MAP3K6, MAPK1, MKI67, MMP2, MMP9, MSR1, MTHFR, NCOA3, NFKB1, NOTCH1, PARP1, PBOV1, PDGFRA, PLAU, PPP2R1B, PTGS2, PTPN11, RBBP8, RNASEL, ROS1, RRAS2, SMAD7, SMARCB1, SOX9, SRD5A2, TFF1, TNFRSF10B, TOP2A, TP73, TWIST1, TYMS, VHL, WWOX, XRCC1

Column: 12906_2024_4523_MOESM3_ESM.pdf-3-KDR
Genes (77): ABCC1, ABL1, ACTB, AKT2, AOPEP, ARID1A, AXIN1, BCAR3, BCL10, BCL2L1, BUB1, CASP9, CAV1, CDK2, CDK6, CEACAM5, CHEK1, CSF3, CTLA4, CXCL12, CYP17A1, CYP1B1, DDB2, DLC1, DNMT1, E2F1, ERBB4, ERCC4, FANCE, FGF2, FLT1, FN1, FZD3, GREB1, IFNG, IGF2R, IL1RN, IL2, ING1, KRT19, KRT7, LEP, MAD1L1, MAPK3, MGMT, MMP1, MMP14, MSMB, MT-CYB, NAT2, OGG1, PCNA, PDCD1, PDGFRB, POLK, POT1, PRKAR1A, PTK2, RABL3, RAF1, RASSF1, RELA, RHOA, RIPK1, SDHC, SMAD3, SNAI2, SNCG, SOD2, SP1, SPP1, STAT1, TGFA, TGFBR1, TNFSF10, VEGFC, WRAP53

Column: 12906_2024_4523_MOESM3_ESM.pdf-4-VDR
Genes (81): AKT3, AREG, BCAS1, BCAS4, BMP6, BRMS1, CCL2, CCNA2, CCNB1, CCND2, CCNE1, CDKN2B, COMT, CSF2, CTNNA2, CYCS, CYP2A6, DPYD, FANCD2, FGF8, FGFR4, FLT4, FOS, GALNT12, GATA3, GLI1, GPER1, GSK3B, HDAC1, HFE, HGF, HSP90AA1, HSPB1, INS, IRS1, ITGB1, KRT18, KRT20, KRT5, KRT8, LCP1, MAP3K8, MAPK14, MAPK8, MCC, MCL1, MMP7, MXI1, NF2, NKX2-1, NME1, NQO1, NRG1, NTHL1, NTRK1, OPCML, PIK3CG, PLAUR, PLK1, PRKACA, PRKCA, PTHLH, RAC1, RARB, RNF43, RPS6KB1, SDHA, SEC23B, SLC2A1, SMAD2, SNAI1, SOX2, SUFU, THBS1, TIMP1, TLR2, TYMP, VIM, WT1, XIAP, ZEB1

Column: 12906_2024_4523_MOESM3_ESM.pdf-5-PRKCD
Genes (84): AGR3, AHR, AIP, ALDH1A1, BAK1, BCAS2, BCAS3, BMI1, BMP2, BMP4, BRMS1L, CA9, CASP7, CCL5, CCND3, CD24, CDH2, CREB1, CREBBP, CTAG1B, CTNND1, CTSB, CYP2D6, CYP3A4, DHFR, DMD, DNMT3B, ETS1, ETV6, FASN, FOXA1, FOXM1, FOXO1, FOXO3, FOXP3, GJA1, GNRH1, GREM1, HERPUD1, HSPA4, HSPA5, IDH2, IFI27, IL4, INSR, KISS1, KLK10, KRT14, LGALS3, MDM4, MITF, MT-CO1, MTA1, MTUS1, MXRA5, NFE2L2, NFKBIA, PAK1, PDGFB, PDGFRL, PGBD3, PIP, PLA2G2A, PLK2, POU5F1, PRL, PTPRJ, RAD54B, RARA, SERPINA3, SERPINB5, SERPINE1, SHBG, SHC1, SKP2, SOS1, TCF7L2, TGFB2, TIMP2, TIMP3, TNFRSF10A, TOP1, TSG101, VEGFD

Column: 12906_2024_4523_MOESM3_ESM.pdf-6-CLDN7
Genes (86): ABCC2, ANKRD30A, ANXA2, APEX1, AXL, BAD, BCL2L11, BECN1, BID, BSG, CCNG1, CCR6, CDC25A, CDH3, CLU, CSF1, CTAG2, DKK1, DNMT3A, E2F3, ENG, ENO2, EPHA2, ETV4, EZR, FGF1, GADD45A, GAPDH, GDF15, GMNN, GSTT1, H2AC18, HDAC4, HDAC9, HLA-G, HMGB1, HNF1A, HSD17B1, ICAM1, IGFBP2, ITGA6, ITGAV, ITGB3, JAK1, KLF4, KLF5, LEF1, LEPR, LOX, LZTS1, MMP11, MMP3, MUC16, MYB, MYCN, NOS2, NOTCH2, NOTCH3, NRP1, NTRK3, PKHD1, PTK6, PTPN12, RAD51B, RECQL, RUNX1, S100A4, SETD2, SIRT1, SLMAP, SPARC, SRA1, ST14, STAT5A, STAT5B, STS, SYP, TACC1, TFAP2A, TNFSF11, TOX3, WNT5A, WRN, XPA, XPC, YBX1

Column: 12906_2024_4523_MOESM3_ESM.pdf-7-ELAVL1
Genes (83): ACVR1B, AMER1, ANXA1, ARID4B, AURKB, BDNF, CBFB, CCR7, CDC25C, CDC42, CHUK, CLCA2, CSF1R, CTCF, CTTN, CYP1A2, DKC1, DLEC1, ECT2, EGR1, EIF4E, ENO1, EPHB4, EPSTI1, ERCC5, EREG, FADD, FAN1, FGF17, FGF3, FGF4, FGF7, FSCN1, GPX1, GRB2, HBEGF, IGFBP1, IL17A, IL2RA, IL3, KITLG, LASP1, LDHA, LGALS1, MAGED2, MAP2K2, MAX, MME, MMP13, MT-ND1, MTDH, MUCL1, MVP, NAT1, NCOR1, NFKB2, NR1H2, ODC1, PDPN, PIK3CB, PIK3R2, PLCG1, PML, PPP2R1A, PRKD1, PTK2B, PXN, SCGB2A2, SF3B1, SMARCE1, SOX4, SPDEF, STMN1, SULT1A1, TEK, TUBB, TUG1, WNT1, WNT3, XBP1, XRCC5, XRCC6, YAP1

Column: 12906_2024_4523_MOESM3_ESM.pdf-8-NR3C1
Genes (82): ABCC11, AKR1C3, ALB, ALCAM, AMPH, APOD, ARAF, ATAD2, BAG1, BLTP2, CCAR2, CCN1, CCN2, CD34, CDK7, CEBPB, CEMIP, CEP85L, CHGA, CSNK2A1, CUL1, CYP24A1, E2F2, EPHA3, ERCC3, FOXC1, FOXE1, GRN, H2AX, HDAC2, HEATR6, HMGA1, HMOX1, ID1, IDO1, IGFBP5, IRS2, ITGA3, ITGB4, JAG1, KDM5B, KIF15, LCN2, LRP6, MAPK10, MYO1B, NCOA1, NCOA6, NCOR2, NPM1, PIK3CD, PIK3R3, PIN1, PRMT7, PROM1, PSCA, PTPN3, PTPRF, PTTG1, RAD52, RBFOX1, RELB, REST, RHOB, RHOBTB2, RHOC, ROBO1, ROCK1, RRAS, RUNX2, SPHK1, ST18, SYK, TBX3, TCIM, TGFB3, TIMELESS, TMEM71, TRIM24, TXN, UHRF1, WNT10B

Column: 12906_2024_4523_MOESM3_ESM.pdf-9-PELP1
Genes (83): AFP, AGR2, ATF1, BEX2, BIRC3, BTK, CASP2, CCNE2, CCNH, CDKN1C, CDKN2C, CDX2, CFLAR, CRP, CSNK1A1, DDR1, DUSP1, DVL1, EIF3H, ELF3, EMSY, EPOR, ERGIC3, ESRRA, FBLN1, FBN1, FOSL1, GH1, GHRH, GNRHR, HABP2, HDAC6, HLA-A, HMGCR, HNRNPK, HSPA8, IBSP, IL6ST, INS-IGF2, KDM4B, LMNA, LRP5, LYVE1, MACROD1, MAP2K3, MAP2K5, MC1R, MCM2, MED12, MINPP1, MST1R, MUC4, MUC5AC, MYLK, NCOA2, NGF, NGFR, NOTCH4, NTRK2, OLA1, PDGFA, PSEN2, PTPRG, RAD21, RECQL4, RHBDF2, S100A2, S100A6, SCGB1D2, SOCS3, SSTR2, SULT1E1, TCERG1, TFAP2C, TLR4, TNFRSF11A, TNFRSF11B, TPD52, UGT1A1, WNT3A, WNT6, WWTR1, ZEB2

Column: 12906_2024_4523_MOESM3_ESM.pdf-10-SKP1
Genes (83): AKAP13, AKIP1, ANGPT2, ANXA5, ATRX, BCL6, BMP7, BMPR2, CAGE1, CALR, CBL, CCDC170, CCN4, CDC27, CRIPTO, CRNN, CSNK1D, CXCL10, CYP2E1, DLL4, ECM1, EFNA1, ELK1, EPAS1, ERG, FANCG, FGF10, FLT3, FZD7, GPC3, GRB7, GRP, HDAC5, HLA-DQB1, HMGA2, IFI16, IGFBP6, IL11, LIFR, LIMK1, LRATD2, LSP1, MAD2L1, MAP2K4, MAPK12, MAPK9, MT-CO2, NCAM1, NEK2, NET1, NHERF1, NOVA1, NRP2, PIAS1, POLQ, PPARA, PRDM14, PRDM2, PTP4A1, PYHIN1, RAB25, RBBP4, RBX1, RINT1, RNF6, RUNX3, S100A14, S100A7, SEMA3A, SFN, SMAD6, SPINK1, TCF7, TCF7L1, TG, TPM3, TRIM28, TRIM37, USF3, WEE1, WNT2, YY1, ZMYND8

Column: 12906_2024_4523_MOESM3_ESM.pdf-11-PRKD3
Genes (80): ABCA1, ABI1, ACTN4, ADH1B, AFAP1, ALDH2, ARHGEF2, BACH1, BLID, BMP10, CALML4, CD28, CDC25B, CDC6, COL1A1, CSK, CSNK2A2, CSNK2B, CST6, CT83, DAPK1, DLL1, DVL2, EBAG9, EDNRA, ELOC, ENAH, EWSR1, FAM3C, FGF19, FOLH1, FZD8, HES1, HIPK2, IKBKE, ITGB3BP, KDM4C, KMT2D, LOXL2, LSM1, MAPK7, MSLN, NR1I2, NR3C2, NR5A1, NT5E, P3H2, PAX5, PES1, PKM, PRMT2, PTN, PTPA, PTPRC, RALA, S100A8, SAFB, SDHAF2, SF3B2, SGO1, SHH, SLC39A1, SLC39A6, SPRY4, SQSTM1, SRGAP1, SST, STARD13, STIM1, SUSD2, TET2, THBS4, TP53BP1, TPM1, WNT11, WNT7B, XPO1, ZFP36, ZMIZ1, ZNF365

Column: 12906_2024_4523_MOESM3_ESM.pdf-12-CD82
Genes (82): ADIPOQ, ANKRD17, ARFGEF3, B2M, BCDIN3D, CA2, CCNB2, CD36, CDH13, CHD7, CKS1B, CLOCK, CTAG1A, CUL3, DUSP3, EHBP1, EIF4EBP1, ESRRG, FANCA, FGF6, FGF9, FSHR, FZD1, FZD6, FZR1, GATA2, GPATCH2, GPC6, GRM1, HLA-B, HLA-DRB1, HPR, HSPB8, IFNA2, IGFBP4, IL7, ILK, INPPL1, JAG2, JUP, KLF17, KLK13, KLK6, KSR1, MAP2K6, MATK, MCM7, MRC2, NDRG1, NSD1, NUS1, PAX8, PDLIM2, PEA15, PECAM1, PFN1, POSTN, POU2AF3, PPP1R14C, PRKCQ, PRSS50, PSMA1, PSMB5, PSMD6, RHNO1, ROCK2, ROR2, RPS20, RYBP, SFRP1, SMAD1, SMO, SPHK2, SRRM3, ST8SIA1, TNFRSF1B, TOE1, TRIP13, UGDH, UIMC1, WNT5B, ZNF703

Column: 12906_2024_4523_MOESM3_ESM.pdf-13-GSE1
Genes (77): ABCC12, ADH1C, ALDOA, APOBEC3G, APOE, AREL1, ARRDC3, BIRC2, CADM1, CALCA, CD40, CDH5, CLDN4, CSN2, CT45A10, CUEDC2, EDN1, FABP3, FABP4, FANCI, FGF13, FGF5, FOSL2, FZD5, GAST, GPR161, HOXA5, HPGD, HPSE, IFNA1, IL1A, KDM1A, KDM3B, KEAP1, KLC1, LHCGR, LIG4, LIN28B, MAGEA1, MED1, MMP17, MORC2, NANOG, NFIB, NOS3, NR0B1, PBXIP1, PHLDA2, PIGR, POMC, PPP1R1B, PRSS1, PTGS1, RABL6, RANBP9, RAP1A, RPS6KB2, RRM2, SAFB2, SCGB3A1, SELENOP, SERPINA1, SOX10, SRY, STRADA, TAB1, TCF4, TFPI, TLR9, TPM2, TPX2, TRERF1, U2AF1, USP15, VWA5A, WASF3, WDR11

Column: 12906_2024_4523_MOESM3_ESM.pdf-14-CETN3
Genes (77): ADAM11, AIF1L, ALOX5, APPBP2, BANP, CASR, CCKBR, CD4, CERK, CFTR, CITED4, CLPTM1L, COX7A2L, CXCL1, CXCR2, DDR2, DIABLO, DUSP6, EIF3A, EPHX1, ETV1, F3, FANCF, FAP, GLI2, GNA11, GREB1L, HBP1, HEYL, HIC1, IKBKB, ITGA5, KIAA1671, KISS1R, KLK9, LMTK3, LYPD3, MACC1, MAGEA3, MAGEA4, MAPK4, MAPK6, MCM4, MIF, MPO, MTAP, MUC2, NOD2, NOP16, PAWR, PAXIP1, PCID2, PDCD4, PLA2G10, PLK3, POLH, PPP5C, PRC1, PROX1, RASGRP3, RECK, RERG, RLIM, RNF11, RNF146, SACK1D, SETBP1, SMC4, SVEP1, TKT, TPD52L1, TPD52L2, TRADD, TYR, UBE2T, WNT4, WWC1

Column: 12906_2024_4523_MOESM3_ESM.pdf-15-MTR
Genes (66): ACTC1, APAF1, BCR, BLCAP, CALB2, CAT, CCNT2, CEACAM3, CHD1, CIB1, CLDND1, COL18A1, CT45A1, DMBT1, DPH1, DSP, E2F4, ERVH48-1, EXO1, EXT2, F2R, FEZF1, GATA1, GATA4, GHR, GNAQ, GSN, HK2, HLA-DQA1, HSD17B3, IGF2BP3, IKBKG, IL13, IL24, ITGA2, KLK4, LPP, MAGEC2, MUC6, MYD88, NES, NTPCR, PDPK1, PEBP1, PHOX2B, PLG, PRKAA1, PRKDC, PSG2, SASH1, SEMA4A, SLC30A2, SRD5A1, SSX2, SULF1, TGM2, THPO, TMPRSS2, TNFRSF1A, TRPS1, TTK, TUNAR, TUSC3, TWIST2, VTN, WIF1

Column: 12906_2024_4523_MOESM3_ESM.pdf-16-YWHAE
Genes (77): ABCC3, ACE, ACP3, ACTA2, AGER, AMACR, ANGPT1, APC2, BGLAP, BLACAT1, BNIP3, BRD4, BRINP1, CD8A, CD9, CDH17, CIP2A, CLDN3, CT47A1, CT47A11, CT47A12, CT47A2, CT47A3, CT47A4, CXCL14, DAB2IP, DCK, EFNA3, FLI1, GNB1, GPR68, GRPR, HAVCR2, HP, ICOSLG, IL18, IL4R, IL6R, ING3, INHA, IRF4, KLRK1, LAMC2, MCM3, MELK, MPL, MT-ND4L, MYCL, NCOA4, NTS, NUMA1, PBRM1, PEG10, POLR1C, PPP2R2A, PTGER4, PTPN13, RACK1, REV3L, RRM1, RTEL1, SAT1, SCAI, SERPINB2, SLC19A1, SLC5A8, STAT6, SUZ12, TCHP, TFRC, TJP1, TMEFF2, TNFRSF10D, WFDC2, WNT2B, WNT7A, XAGE1B

Column: 12906_2024_4523_MOESM3_ESM.pdf-17-MEFV
Genes (71): ACD, ADAM12, ALOX12, ALPP, ANTXR1, ASXL1, ATF3, CCNA1, CCR5, CD40LG, CD79A, CDH23, CDT1, CEACAM6, CEBPA, CHRNA3, CHRNA5, COL14A1, COL7A1, CT47A10, CTSK, CYP27B1, CYP3A5, DLK1, DPP4, EED, EPO, FANCB, FCGR2A, FUT3, G6PD, GSTM3, GZMB, HNF4A, HPN, HSD3B2, HSF1, HSPD1, IL15, KLK2, LZTR1, NAMPT, NDUFA13, NECTIN4, PAX3, PDE11A, PMAIP1, PNPLA6, PRKCE, PRKCI, PTPN1, RAD23B, RASGRP1, RXRA, S100A9, S100P, SDC1, SELE, SELENBP1, SLC5A5, SLX4, SOCS1, STK4, STUB1, TFF3, TNFRSF10C, TNFRSF8, UCHL1, UGT1A9, URI1, XAGE1A

Column: 12906_2024_4523_MOESM3_ESM.pdf-18-KMT2A
Genes (82): AAGAB, AMH, AMHR2, ANPEP, ANXA3, ARID1B, BBC3, BIRC7, BRDT, BUB3, CCL20, CDC45, CDCP1, CT47A6, CT47A7, CT47A8, CT47A9, CT47B1, CTBP1, CXCR1, CXCR5, CYP2C19, DDX5, DES, EEF1A1, EFNB1, EIF2AK2, F2, FSHB, GJB2, GLI3, H3-3A, HLA-C, JAK3, KDM6A, KLK15, KLK7, LAMB3, LDOC1, LIF, LTA, LTF, MDK, MECOM, MECP2, MMP12, MST1, MYOD1, NDNF, NUP214, PLAG1, PON1, PRMT1, PROK2, PROKR2, PTH, RCVRN, RETN, RHEB, RPL5, S100B, SATB1, SEPTIN9, SIX1, SLC29A1, SLC45A3, SMARCA2, SOD1, SPIN1, SPINT2, SRARP, TGIF1, TINCR, TLR3, TRAF6, TRB, TRPM8, TSHR, VIP, VTCN1, VWF, WNT10A

Column: 12906_2024_4523_MOESM3_ESM.pdf-19-FST
Genes (84): ACP1, ADAM17, ANOS1, AZGP1, CASP1, CD80, CDK12, CDK8, CEACAM7, CEP57, CHI3L1, CSNK1E, CT47A5, CXCR3, CYP11A1, DCN, DDIT3, DDX3X, DKK3, DMRT1, DNAJC21, E2F5, ENPP2, EPHA7, EXT1, FEN1, GFAP, GHRL, H3C2, HJURP, HNRNPA2B1, HSPA1A, IFNB1, IL17RD, JUND, KCTD1, KLK5, KRT17, LALBA, LGALS3BP, LGR5, LTO1, MIEN1, MLANA, MLLT10, MYBL1, NKX3-1, P2RX7, PAX7, PCM1, PGF, PHLPP1, PIM1, POU5F1B, PPARD, PPARGC1A, PRDX1, PTCH2, RIOX2, RPL15, RPS19, RPSA, SCGB2A1, SERPINB3, SFRP4, SIRT3, SLPI, SOX3, SPINT1, SREBF1, TCF3, TFPI2, TGFBR3, TINF2, TK1, TNFAIP3, TNFRSF6B, TTN, UBE3A, UGT2B15, USP7, USP9X, VAV3, VCAM1

Column: 12906_2024_4523_MOESM3_ESM.pdf-20-EML4
Genes (82): ADA, ADAM10, ADAM9, ADAR, AKR1B10, ARL11, ARSH, CASC3, CAVIN3, CCAR1, CD19, CDH11, CEACAM1, CGA, CLDN1, COL4A3, CT55, CTSL, CYP2C9, DDX41, DVL3, DYRK1A, EDNRB, ERCC8, ETS2, F2RL1, FANCL, FES, FILIP1L, FLNA, FUS, HESX1, HNRNPA1, HPRT1, HS6ST1, HSD3B1, HSP90B1, HYAL1, IFITM1, INSL3, INSL6, IRX5, KAT5, LAMC1, LPL, LRP1B, MBL2, MFAP5, MFN2, MRPS22, MTHFD1, NBR1, NUP107, OCA2, OLFM4, ORC1, OSM, OVCA2, PAX6, POLG, PRKCB, PROS1, RAN, RICTOR, RPL11, RXRB, SPEN, STEAP2, TACR3, TBL1XR1, TFE3, THRB, TIAM1, TNC, TRAF2, TRAF4, TRAF7, TRPV6, TUBA1A, UBE2C, UGT1A6, UGT1A7

Column: 12906_2024_4523_MOESM3_ESM.pdf-21-EI24
Genes (84): ADAM15, ADRB2, AGK, AKR1C1, ANO1, ARNT, ASCL1, ATP7A, CALD1, CCL3, CCL4, CD47, CD59, CD86, CDC20, CDX1, CHKA, COPS5, CP, CRABP2, CXADR, CYP11B1, CYP21A2, DAB2, DHH, ELANE, ENPP1, F5, FKBP5, FOLR1, FOXC2, FOXP1, FZD4, GDNF, GGT1, HELLS, HLTF, HOPX, HOXB9, INTS6, IQGAP1, KLK8, KMT2C, LCK, LCOR, LIMD1, LPAR1, MAML2, MB, MCAM, MED19, MYH11, NAB2, NNMT, OCIAD1, PARN, PAX9, PDK1, PICALM, PKD1, POLB, POU1F1, PRF1, PSAP, PSMC3IP, PTH1R, RARG, RBM6, RHO, RPS10, RPS27, SEMA3B, SFRP2, SLC34A2, SPAG9, SSTR1, TACC3, TBK1, TLR5, TP53BP2, TRAF3, USP8, VRK1, ZFTA

Column: 12906_2024_4523_MOESM3_ESM.pdf-22-PTP4A3
Genes (81): ACACA, ACY1, AIFM1, ANAPC1, ATP7B, CASP6, CBX2, CCK, CD46, CD68, CDA, CDK5, CFL1, CGB5, CLIC1, COL11A1, COL4A1, COL4A2, COX5A, CR2, CSE1L, CTBP2, CYLD, DMTF1, EEF1A2, EPB41L3, FCGR3A, FSTL1, G6PC1, GKN1, GPC1, ID2, IGFBP7, IST1, ITGA9, KAT2B, KLF10, LATS2, MAF, MKRN3, MSMP, MYH9, NEDD4, NOG, NTN1, ORC4, ORC6, OXT, PAEP, PLK4, PPP1CB, RASA1, RBL2, RBP1, RPS24, SETDB1, SH2B3, SHMT1, SLC16A7, SLC35H1, SOX17, SPANXD, SPOP, SRSF2, STAG3, SYNE1, TACSTD2, TERF2IP, TES, TFDP1, THY1, TMC8, TMPRSS4, TNS4, TPO, TTR, TUBB3, TUSC2, UMPS, USP28, VEGFB

Column: 12906_2024_4523_MOESM3_ESM.pdf-23-NLRP3
Genes (80): ACVR1, AGO2, AGTR1, AIMP2, AKR1C2, BTRC, BUB1B-PAK6, CBLL1, CCL11, CCR3, CD164, CD55, CENPF, CUL5, CYB5A, DHX37, DIRAS3, DNTT, ECRG4, EDA, EHMT2, EPHA5, EPHB6, FGA, FLRT3, FUT4, GADD45G, GCLC, GOLM2, GSDME, HDGF, IL1R1, IL7R, ITGA2B, KIF1B, KIF20B, KLK11, LBR, LIN28A, LPAR3, LUC7L2, LY6K, LYN, MADD, MAK, MFGE8, MTRR, MYOG, OTX2, PAK4, PBK, PER1, PHLPP2, PLAT, PMEPA1, PODXL, PORCN, PRAME, PRKAA2, PRPF4, RPS29, RYR1, S100A1, SCUBE3, SDCCAG8, SELP, SERBP1, SEZ6L2, SH3GL1, SLC6A3, SMC1A, SOS2, STAT4, TAGLN, TFF2, TNS1, VCP, WDR77, WWP2, XRCC4

Column: 12906_2024_4523_MOESM3_ESM.pdf-24-COL2A1
Genes (79): ABCB4, ACHE, ACSL4, ALKBH3, BIVM-ERCC5, BMP15, CCN6, CD2, CDYL2, CGB3, COL1A2, CPA1, CXCL5, DCLK1, DEK, DOCK8, FOXA2, FOXQ1, GAB1, GNRH2, GPC4, GPNMB, GPRC5A, GSK3A, GUSB, HBB, HNRNPU, ID4, IGH, L1CAM, LCT, LETMD1, LIG1, MALT1, MAP1LC3A, MAP3K7, MAPT, MMP15, MMP26, MN1, MPLKIP, NPC1, NUDT1, NUMB, NUPR1, PAK2, PER2, PLAGL1, PPHLN1, PRDX3, PRUNE2, PTPRH, RALBP1, REL, RPL13, RPS15, RXRG, SAA1, SALL4, SLC22A16, SLFN11, SLIT2, SMCHD1, SPTAN1, SRPK1, STC1, TAC1, TIE1, TLR1, TLR7, TSPY1, URGCP, USF2, WNT9A, ZAP70, ZFP36L1, ZNF217, ZNF268, ZNF350

Column: 12906_2024_4523_MOESM3_ESM.pdf-25-MYBL2
Genes (90): ABCA3, ACP5, ACRBP, ADNP, AKAP3, API5, ATF2, AVP, BMX, BPIFA1, BTC, CAMK2N1, CAMP, CD276, CEP290, CLDN18, CLDN6, COL4A5, CSF3R, EEF2, EFNB3, FDPS, FHL2, GADD45B, GTF2H5, H1-0, HDAC3, HEPACAM, IGF2BP2, IKZF1, IKZF3, IL13RA2, IL32, IL5, INHBA, KNL1, KRT13, KRT15, LAMA5, MAD2L2, MIA2, MYO18B, NACC1, NHP2, NIN, NIPBL, NONO, NOP10, NOX1, NSD2, NTSR1, NUTM1, PASD1, PCLAF, PIAS3, PIK3C3, PIWIL1, PRDX2, PRKACB, PSAT1, PXDN, RASA2, RBL1, RBM5, RBPJ, REG4, RIOX1, RNH1, RPS6KA2, RPS6KA5, SATB2, SERPINF1, SFTPA1, SMC3, SPA17, SPTBN1, SYT7, TBC1D3, TF, TFG, TGFB1I1, THEMIS2, TMPRSS3, TPM4, TRAF1, TRPV4, TSPAN31, UGT2B17, VDAC1, XDH

Column: 12906_2024_4523_MOESM3_ESM.pdf-26-ERN1
Genes (84): ABCB11, ADAMTSL1, ALOX15B, ALX4, APOA1, APOB, ARRB1, ASNS, CBR1, CCBE1, CCDC6, CCN5, CD5, CD63, CD81, CHAC1, CLEC3B, CREB3L4, CUX1, DKK2, EHMT1, EIF5A2, ELAVL4, ELN, F2RL3, FGL1, FLNC, FMNL2, FMR1, FOXK2, FOXL2, FTO, GALT, GKN2, GPR101, HIC2, IREB2, ITGAE, KCNQ1, KL, KRT1, LPAR2, MMP10, MS4A1, MSN, MYH8, NAA15, NAPSA, NLK, NMB, PDE8B, PDX1, PENK, PIK3R4, PROP1, PRSS8, PTGER2, PVR, RAC3, RARS1, RASSF5, RCN1, RPA1, RSF1, RUVBL1, SCGB1A1, SCT, SEMA3F, SFTPD, SGK1, SULF2, TACC2, TGIF2, TIA1, TLE1, TMPRSS11A, TPBG, TPR, TSPO, UBE2V1, VIPR1, WAS, WDCP, WNT16

Column: 12906_2024_4523_MOESM3_ESM.pdf-27-MBD4
Genes (86): ACKR3, ACTG1, ACVR2A, AKT1S1, AMBP, ANG, ARMC5, ASPSCR1, ATF7IP, ATP8B1, BAG3, CCDC141, CD22, CD247, CHD8, CHIC2, CKB, CLDN2, CLDN23, CPT2, CRYAA, CTC1, DKK4, EFEMP1, FCGR2B, FGF23, FIP1L1, FLG, FURIN, FUT2, FZD10, GHRHR, GIPC1, GPR19, GPT, GPX3, HSP90AB1, IFNAR1, IRF5, JUNB, KCNH1, MAP3K2, MDH2, METTL13, MRAS, MRTFA, NCR1, NSMF, PAX2, PDCD1LG2, PLCB4, PLCE1, PLS3, POR, PPP2CA, PRCC, PRPF31, PTPN22, RANBP2, RARRES1, RBBP6, RGCC, RIPK2, RPL26, RPS27A, SCAP, SEC14L2, SEMA4F, SERPINC1, SH3KBP1, SMARCA5, SNCA, STC2, STEAP3, TAC3, TBXT, TOB1, TSLIG3A, TTC4, TXNDC15, UBC, VRK2, WNT8B, WNT9B, YES1, ZBTB16

Column: 12906_2024_4523_MOESM3_ESM.pdf-28-EDAR
Genes (79): ACTG2, ADRB3, ANGPTL4, ASPH, BCL9, BCOR, BMP8B, CACYBP, CAPN9, CD226, CD27, CDK2AP1, CLK2, CRH, CRTC1, CTNNBIP1, CUBN, DAXX, DDIAS, DPYSL5, EPHA1, ESRRB, EXOC2, FBXO5, FPGS, GPX2, GSR, HDAC8, HOXA11, HOXA9, HOXB2, HSPB2, HTR2A, IL12RB1, IQANK1, KRT10, LAMA1, LGALS4, LRP1, MAGEC1, MAPRE1, MICA, MSI1, NODAL, NUP98, PALS1, PDGFD, PDZD2, PGAP3, PHF13, POLR1H, PON2, PTBP1, PTRH2, RBM38, RPL27, RPS14, RPS26, RSPO1, RUFY3, SBDS, SCGB1D1, SCN5A, SEMA4D, SGK3, SLC7A5, SMARCAL1, SOX5, SPAAR, SPN, STAR, STEAP4, STRAP, TBX5, TMEM97, TNXB, TP53AIP1, USB1, YWHAZ

Column: 12906_2024_4523_MOESM3_ESM.pdf-29-ALDH9A1
Genes (88): ABCA4, ADA2, AKAP9, ALOX15, AQP1, ARHGAP5, ATP2C1, B3GALT5, BIRC6, CACNA1G, CASP5, CBS, CD1A, CD38, CHD1L, CHD4, CNDP2, COL3A1, CUL4B, CXCL13, CYGB, DYRK1B, EDARADD, EIF1AX, EIF2AK3, ELAPOR1, EPHA4, ESM1, FBXO24, GATA6, GCM2, GEN1, GNB3, H4C1, HAMP, IGF2BP1, IL16, IL2RB, IL33, ITGA11, ITGA4, ITGAM, LAMB1, LMNB2, MAGT1, MAPK13, MC2R, MICB, MMP8, MSX1, MUC5B, NEK3, NEK8, NMBR, NPRL2, OCIAD2, PFAS, PGK1, PKP1, PLXND1, PRKG1, PRODH, PRSS21, PSMB8, RAB27A, RAC2, RALB, RAPH1, ROR1, RPL18, RPL35A, RPS15A, RPS17, RPS6KA3, RSPO2, SERPINB4, SFTPC, SLC39A4, SNAPC5, SOX11, SOX30, TERF2, THBD, TMCO1, TYK2, UBE2K, UGT1A8, VCAN

Column: 12906_2024_4523_MOESM3_ESM.pdf-30-BGN
Genes (89): ABCC4, ADM, ASS1, BCL11A, BMPR1B, BNC1, C3, CCR2, CD163, CD70, CD99, CHRNB4, COX6C, CPA4, CRX, CTCFL, CYP2A13, DNAH8, DRD2, DUS2, FAT4, FOXP2, FUT6, GPSM2, GRIN2B, GUCY2C, H3C1, HACE1, HSPG2, IGSF8, IL12A, ISG15, JAZF1, KIF14, KMT2B, LLGL1, LMO1, LRBA, MAP3K20, MGAT4A, MIMS2, MUC12, NDC80, NR4A1, NRIP1, NSUN2, NUCLEOLIN, NUDT6, OCLN, PATE1, PHB2, PHF6, PKIB, PLA2G4A, PLEKHA8, PPP2R5E, PRAC2, PYCARD, PYY, RAG2, REG1A, RND2, RPTOR, S100A11, SAPCD2, SFRP5, SKIC2, SLC16A1, SLC16A4, SLC35E3, SLC6A4, SSTR5, TCF12, TCF15, TERF1, THBS3, TNFSF12, TNK2, TSLIG3B, TUBG1, TYRP1, USP33, VCL, ZFP36L2, ZFPM2, ZFYVE26, ZKSCAN1, ZNF224, ZNRF3

Column: 12906_2024_4523_MOESM3_ESM.pdf-31-RPS6
Genes (85): AGAP2, AHCY, AIM2, AOC3, ARG1, ARHGEF26, AVPR2, BARHL1, CACNA2D2, CBFA2T3, CHD5, CHMP2A, CLTC, CX3CR1, CXCL9, DDX53, DERPC, DMTN, EAF2, EIF3M, F13A1, F8, GLS, GNPTAB, GSTA1, GTF2I, HOXA13, HTRA3, IAPP, ITIH5, KDM5A, KLK14, KRT4, LAMA4, LAMTOR5, LIG3, MACF1, MAGEA11, METTL3, MRPL23, MSI2, MTA3, NDFIP1, NOP14, NR0B2, NUAK1, OGFR, OR4C5, PFKFB4, PLIN2, PLXNA1, POLR3H, PPP1R3A, PRMT5, PRRC2A, PTPRK, RACGAP1, RDH11, REEP5, REPS2, RIT1, RNF14, RPL31, RPS28, RXFP2, SAG, SDC2, SEMA3E, SIK3, SPANXC, SPIDR, SREBF2, ST6GAL1, TAP1, TARS1, TBX1, TGM1, TIGAR, TMSB4X, TNFRSF12A, TNFSF15, TRIM33, UBA7, UBD, UNC93A

Column: 12906_2024_4523_MOESM3_ESM.pdf-32-PA2G4
Genes (84): AGT, APOBEC3B, APP, BATF2, CARS1, CBX4, CCL27, COTL1, CPOX, CRISP3, CYP11B2, CYP2C8, DACT1, DEPDC1, DHDH, DRC4, E2F6, EEF1G, FLNB, GJB5, GPA33, GRK2, H1-3, HEY1, HOXA10, HSD17B13, HSPA9, HSPH1, HTATIP2, ID3, IHH, IL12B, IL9, ITGAL, KDM3A, KIF11, KIR3DL1, LAMA2, LAMP2, LDLR, LPXN, MBD2, MLST8, MTX2, NFATC1, NKD1, OPRM1, PAPPA, PBX1, PDE10A, PGA3, PGA5, PGRMC1, PHLDA1, PI16, PLA2G1B, PLCB1, PRKCZ, PRPF8, PTPRT, RBM15, RPL35, RRP7A, RUNX1T1, SCTR, SDCBP, SH2D1A, SI, SIK1, STN1, TAF15, TGM3, THRSP, TMEM238L, TMPRSS6, TNFRSF4, TNFRSF9, TRRAP, TTC7A, TUSC1, UGT1A4, UPK2, USH2A, VOPP1

Column: 12906_2024_4523_MOESM3_ESM.pdf-33-IRS4
Genes (79): ACIN1, ADIPOR1, ALMS1, ASAH1, ASIP, ATP2A2, ATRIP, ATXN2, CCKAR, CCL18, CD1D, CENPW, CFAP300, CIMIP1, CSAG2, CYP2B6, DHCR7, DHX9, DNAJB1, DOT1L, F10, FAT2, FNDC11, GAS6, GDF2, GP5, GPI, HLA-DPB1, HOXC13, HSD11B1, HSD17B2, HYOU1, INHBB, KDM6B, KMT5B, KRT3, LAPTM4B, LIMA1, LMO4, MBP, MDC1, NISCH, NKX2-5, NUDC, OBSCN, PDCD6, PERP, PGA4, PLEK, PLXDC1, POU4F2, PREX2, PRNP, PSMD10, RBBP7, RBM39, REG3A, RNF216, SAMD9L, SEC11A, SEZ6L, SFTPA2, SLC2A4, SLC40A1, SMAD9, SMARCC2, ST3GAL4, STARD8, TBP, TCOF1, TMEM170B, TNFSF13, TNFSF13B, TXNIP, UBR5, UPK3A, VANGL1, WIPF1, ZNF276
